Paper: PMC4181412
Gene lists read by software from the paper's tables and supplementary files (Rummagene). Names were converted to human gene symbols, whatever the organism studied; row order is not kept.

Column: 13059_2014_437_MOESM3_ESM.xls-A1-Unnamed_8
Genes (5): CPXCR1, MID1, SLC25A43, SLC6A14, TEX11

Column: 13059_2014_437_MOESM1_ESM.xls-A1-Unnamed_12
Genes (44): ABCB7, AFF2, AMER1, ANOS1, ARMCX1, ARSH, BCLAF3, BEND2, CCDC120, CHIC1, CNKSR2, COL4A5, DCX, DKC1, DMD, DNASE1L1, EDA, IGSF1, KLHL34, MAGEA4, MAP7D3, MOSPD1, MSN, MTMR1, PGK1, PHEX, PLXNA3, PLXNB3, RBM41, RNF128, SCML1, SERPINA7, SOX3, SPANXN1, SRPX, TBC1D25, TBC1D8B, TENM1, UBA1, USP51, WDR13, ZC3H12B, ZNF75D, ZNF81

Column: 13059_2014_437_MOESM1_ESM.xls-A2-Unnamed_12
Genes (9): ADGRG4, COL4A5, FANCB, PAK3, PHF8, PPP4R3C, TBL1X, VSIG1, YY2

Column: 13059_2014_437_MOESM1_ESM.xls-A3-Unnamed_12
Genes (31): ACSL4, ARHGEF9, ATP2B3, CASK, CUL4B, DMD, DRP2, FHL1, GLRA2, HDAC8, IL1RAPL1, IL1RAPL2, KDM6A, LAMP2, MAGED1, MED12, MOSPD1, MXRA5, NRK, PAGE2, PLP1, POLA1, PTCHD1, SLC6A8, SLITRK4, SMARCA1, TBX22, XK, ZDHHC15, ZMYM3, ZNF185

Column: 13059_2014_437_MOESM1_ESM.xls-A4-Unnamed_12
Genes (32): ADGRG4, ARSD, AWAT2, BCOR, CBLL2, CD99L2, CT47B1, DMD, EBP, EFNB1, FAM47B, GNL3L, HTATSF1, HUWE1, MAGEB6B, MAGEC1, MTMR1, POU3F4, REPS2, SHROOM4, SLC38A5, SLC7A3, SYP, TAB3, TCEAL5, TENM1, TLR8, TRPC5, WWC3, XIAP, ZC3H12B, ZMAT1
